Paper: PMC5594408
Source: Rummagene, which extracts columns of genes from supplementary tables. Genes are given as human symbols even where the study used another organism, and not in the table's order.

Column: v1.xml-Table_1-Protein
Genes (10): BRD9 CECR2 DPF2 KAT6A KAT6B MLLT1 MLLT3 TAF1 YEATS2 YEATS4
